Paper: PMC12216915
Gene lists read by software from the paper's tables and supplementary files (Rummagene). Names were converted to human gene symbols, whatever the organism studied; row order is not kept.

Column: 41467_2025_61157_MOESM1_ESM.pdf-8-Unnamed_4; 41467_2025_61157_MOESM2_ESM.pdf-22-Unnamed_3
Genes (7): MMP1 IL32 TNFRSF1B IGFBP3 CCL5 ICAM1 IGFBP4

Column: 41467_2025_61157_MOESM2_ESM.pdf-3-shCtl_1
Genes (6): IGFBP3 TNFRSF1B IL32 IGFBP4 MMP1 CCL5
